Paper: PMC11418979
Source: Rummagene, which extracts columns of genes from supplementary tables. Genes are given as human symbols even where the study used another organism, and not in the table's order.

Column: media-2.xlsx-Table1_Quantative_values_of_MS-Unnamed_3
Genes (61): ACTN4, ATP5F1E, BASP1, CCN1, CHCHD3, CLU, CNBP, DDX3X, DNAJB11, DNAJB12, EEF1D, EMC2, ERGIC1, GLUD1, GOSR1, GTF2A2, H2BC14, HLA-A, HSPA9, HSPB1, L1CAM, LSM12, MAP4, NDUFB10, NDUFS1, PCBP1, PCBP2, PGAM5, PHF5A, PPIB, PRDX1, PUM1, RAN, RBBP4, RBM4, RFC3, RPL11, RPL13, RPL13A, RPL19, RPL23, RPL23A, RPL28, RPL38, RPL7A, RPL8, RPS10, RPS15, RPS19, RPS26, RPS3A, RRP12, SART1, SEC62, SNRPD3, SPATS2L, SPCS2, STOM, TIMM50, UQCRC2, VTI1B

Column: media-2.xlsx-Table1_Quantative_values_of_MS-Unnamed_10
Genes (51): ABCC1, ACP2, AGRN, ALB, FAT1, FAT4, FN1, GCN1, GPC1, H2AC20, HBA1, HLA-A, HNRNPH1, HRNR, HSPG2, IGF2R, IGSF10, IGSF3, IPO7, ITGA11, JUP, KPRP, KRT31, KRT33B, KRT85, L1CAM, LAMA1, LAMA4, LAMA5, LAMB1, LAMC1, LGALS3BP, LRP1, MRC2, MUC16, MYH10, MYL6, PHB2, PHGDH, PTPRJ, RPL19, RPL7, RPS5, SLC25A3, SLC25A6, SLC2A1, SLC39A14, SLC7A5, THBS1, TNPO1, TUBA4A
